Paper: PMC6901455
Gene lists read by software from the paper's tables and supplementary files (Rummagene). Names were converted to human gene symbols, whatever the organism studied; row order is not kept.

Column: 41598_2019_Article_54612.nxml--Position_hg19
Caption: significant SNP-smoking interacting signals identified 16 gene regions associated with smoking in LS and 1**3**  Summary of gene-based analysis using SNP-smoking interactions (at FDR < 0.05) located in genic regions for LS and non-LS, respectively1KIF14MAST4ATG10TNIP1SLIT3FARS2RREB1PINX1ADHFE1VWFCLIP1MYCBP2CLEC10ACCR7NLRP7RPL31P11ANKRD44AGXT2ZNF300P1BACH2CD6PHRF1CYB5R2NUMBHSD11B2FAM65ABCL2
Genes (8): KIF14, BACH2, CD6, MAST4, ADHFE1, IL23R, VWF, RIPOR1

Column: 41598_2019_Article_54612.nxml--Chr
Genes (25): KIF14, NUMB, AGXT2, FARS2, BACH2, ATG10, ANKRD44, CCR7, CLEC10A, BCL2, RREB1, MAST4, SLIT3, RIPOR1, PHRF1, TNIP1, CLIP1, ADHFE1, CYB5R2, CD6, NLRP7, HSD11B2, MYCBP2, VWF, PINX1
